Paper: PMC4286273
Gene lists read by software from the paper's tables and supplementary files (Rummagene). Names were converted to human gene symbols, whatever the organism studied; row order is not kept.

Column: ehp.1307884.s001.508.pdf-0-Unnamed_0; ehp.1307884.nxml--Gene
Caption: Click here for additional data file
Genes (29): NMT2 KRT1 MDH2 DHRS13 FAM53B EFNA1 TBC1D7 PLA2G2C IGH IFT172 FBXL3 ARNT TNFSF12-TNFSF13 RORC EML2 SQSTM1 PPP2R2A SLC4A4 MAP1LC3B2 INSC CA5A SHFL TGFBR3 CD47 SYNJ2 PAX7 ATP6V1B2 UBTD1 B3GALT5
